Paper: PMC7398202
Gene lists read by software from the paper's tables and supplementary files (Rummagene). Names were converted to human gene symbols, whatever the organism studied; row order is not kept.

Column: 13567_2020_Article_808.nxml--Gene_name
Caption: differentially expressed up- or down-regulated proteins there were several uncharacterized ones (Tables 4 and **5**)  Top 10 differentially down-regulated proteinsZFAND2BH2BTNRC6BWIPF2FAM107BHMGN2BTF3ENSADAPSRRM1
Genes (10): BTF3, DAP, ENSA, FAM107B, H2BC21, HMGN2, SRRM1, TNRC6B, WIPF2, ZFAND2B
